Gene lists read by software from the paper's tables and supplementary files (Rummagene). Names were converted to human gene symbols, whatever the organism studied; row order is not kept.

Genes (26): S100A4, ZNF582, RGN, CPA1, MSC, ZNF382, ZNF808, ZNF569, HOXB2, L1TD1, ZFP82, SMO, DDAH2, ZNF675, ZNF85, ZNF418, TBX18, ZNF844, MSX2, ZNF738, ZNF708, COX7A1, ZNF528, ZNF69, SLC47A2, LGI4
Column: jcav10p2250.nxml--Gene
Caption: Table **1**  The hypermethylated genes associated with lymph node metastasis of HNSCCTBX18COX7A1ZNF69MSX2RGNZNF569L1TD1HOXB2ZNF85SMOZNF582DDAH2ZNF418ZNF382LGI4ZNF675S100A4MSCZNF844ZNF708ZNF528ZNF738ZNF808ZFP82SLC47A2CPA1

Paper: PMC6584424
